Paper: PMC9273830
Gene lists read by software from the paper's tables and supplementary files (Rummagene). Names were converted to human gene symbols, whatever the organism studied; row order is not kept.

Column: Data_Sheet_4.XLSX-Sheet1-gene
Caption: VSMC clusters (Figure 2A). Marker genes of each VSMC cluster could be seen in **Supplementary Data Sheet 4**  Click here for additional data file
Genes (49): ABCC9, ABHD5, ACKR3, ACTA2, ACTC1, ACTN1, ADAMTS1, ADAMTS4, AIF1, AKAP12, ANKRD37, APOE, CADM1, CCL3, CD14, CD163, CD37, CD3D, CD3G, CD4, CD44, CD68, CD74, CD83, CDH11, CNN1, COL1A1, COL1A2, CPM, CXCR4, DCLK1, EBF2, ENG, EZR, FABP5, FCGR3A, ID2, ITGA5, KLF6, KRT18, LRRC32, LYZ, MCAM, MYC, NES, NRP1, PTPRC, THY1, TM4SF1

Column: Data_Sheet_6.XLSX-Sheet1-Signaling; Data_Sheet_5.XLSX-Sheet1-pathway_name
Caption: MIF, galectin, and CXCL were the signaling pathways with the highest communication strength (see **Supplementary Data Sheet 6**)  Click here for additional data file
Genes (14): CD40, CRYGC, EGF, GRN, IGF1, IL16, MIF, NAMPT, PROS1, PTN, SPP1, TNF, TNFSF12, TNFSF13B

Column: Data_Sheet_2.XLSX-Sheet1-TPSB2
Caption: unqualified cells and genes were filtrated. Top 2000 HVGs were calculated for clustering (see **Supplementary Data Sheet 2**)  Click here for additional data file
Genes (1845): ABCA1, ABCA10, ABCA6, ABCA8, ABCA9, ABCC9, ABHD5, ABI3BP, ABL2, ABLIM1, ACAN, ACE, ACKR1, ACKR3, ACKR4, ACOT7, ACP5, ACSBG1, ACSL1, ACTA2, ACTC1, ACTG2, ACTN1, ADA, ADAD2, ADAM28, ADAMDEC1, ADAMTS1, ADAMTS4, ADAMTS5, ADAMTS6, ADAMTS8, ADAMTS9, ADAP2, ADCYAP1, ADGRE2, ADGRF5, ADGRG1, ADGRG6, ADGRL4, ADGRV1, ADH1B, ADH1C, ADH4, ADIRF, ADM, ADRA2A, ADRA2B, ADRA2C, ADRB2, ADSS1, AEBP1, AGT, AHR, AIF1, AJAP1, AK6, AKAP12, AKR1B10, AKR1C1, AKR1C2, AKR1C3, ALDH1A1, ALDH1A2, ALDH1A3, ALDH1B1, ALG13, ALG1L2, ALKAL2, ALOX5AP, ALPK3, ALPL, AMN, AMPD3, ANGPT2, ANGPTL1, ANGPTL4, ANGPTL5, ANGPTL7, ANK2, ANKRD28, ANKRD29, ANKRD37, ANLN, ANPEP, ANTXR1, ANXA3, AOAH, AOC3, AOPEP, APCDD1, APLN, APLNR, APOBEC3A, APOBEC3G, APOC1, APOD, APOE, APOLD1, APP, AQP1, AQP3, AQP9, ARAP2, ARC, AREG, ARHGAP18, ARHGAP29, ARID3A, ARL4A, ARL4C, ARL4D, ARL5B, ARRDC3, ARSI, ASPM, ASPN, ATF3, ATF5, ATF7IP2, ATP13A3, ATP1B3, ATP2B1, ATP6V1B2, AURKB, AVPI1, AVPR1A, AZGP1, B3GALNT2, B3GNT5, B3GNT7, BAG3, BAMBI, BASP1, BATF, BAZ1A, BBOX1, BCAM, BCAS2, BCAT1, BCL11A, BCL11B, BCL2A1, BCL2L11, BDNF, BEX1, BEX3, BGN, BHLHE40, BHLHE41, BICC1, BID, BIRC3, BIRC5, BMP2, BMP2K, BMX, BOC, BRCA2, BTBD7, BTG1, BTNL9, C11orf96, C17orf58, C1QA, C1QB, C1QC, C1QL1, C1QTNF1, C1QTNF3, C1QTNF4, C1R, C1S, C1orf162, C2, C2CD4A, C2CD4B, C3, C3AR1, C4orf46, C5AR1, C5AR2, C5orf46, C7, C9, CA2, CA3, CA4, CA9, CADM1, CADM3, CALB2, CALCB, CALCRL, CALD1, CALHM6, CAMK2N1, CAPG, CARD16, CARTPT, CASQ2, CAV1, CAV2, CAVIN1, CAVIN2, CAVIN3, CBARP, CBLN1, CCDC102B, CCDC144A, CCDC170, CCDC3, CCDC68, CCDC71L, CCDC80, CCK, CCL13, CCL14, CCL17, CCL18, CCL19, CCL2, CCL20, CCL21, CCL22, CCL23, CCL26, CCL3, CCL3L1, CCL4, CCL4L2, CCL5, CCL7, CCL8, CCN1, CCN2, CCN5, CCNB1, CCNB2, CCND1, CCNE1, CCR1, CCR6, CCR7, CCRL2, CD14, CD151, CD160, CD163, CD163L1, CD1C, CD1E, CD2, CD200, CD209, CD22, CD24, CD247, CD248, CD27, CD28, CD300E, CD300LG, CD34, CD36, CD37, CD38, CD3D, CD3E, CD3G, CD4, CD40, CD40LG, CD44, CD48, CD52, CD55, CD68, CD69, CD7, CD70, CD72, CD74, CD79A, CD83, CD84, CD86, CD8A, CD8B, CD93, CD96, CDC20, CDC20B, CDC50B, CDCA5, CDH11, CDH13, CDH19, CDH5, CDH6, CDK1, CDK6, CDKN1C, CDKN3, CDO1, CEBPB, CEBPD, CEMIP, CEMIP2, CENPE, CENPF, CENPW, CEP55, CEP72, CES1, CETP, CFD, CFH, CFLAR, CFP, CH25H, CHAC1, CHD7, CHI3L2, CHIT1, CHKA, CHL1, CHML, CHMP1B, CHODL, CHRDL1, CHRDL2, CHRNA7, CHST2, CIITA, CILP, CILP2, CITED2, CKAP2L, CKB, CKLF, CKS2, CLDN1, CLDN11, CLDN14, CLDN5, CLEC10A, CLEC12A, CLEC14A, CLEC18A, CLEC2B, CLEC2D, CLEC3A, CLEC3B, CLEC4E, CLEC5A, CLEC7A, CLEC9A, CLIC3, CLMN, CLMP, CLN8, CLSPN, CLSTN2, CLU, CMSS1, CMYA5, CNGA1, CNKSR3, CNN1, CNN3, CNOT6L, COCH, COL10A1, COL12A1, COL14A1, COL15A1, COL18A1, COL1A1, COL1A2, COL21A1, COL28A1, COL3A1, COL4A1, COL4A2, COL5A2, COL6A1, COL6A2, COL6A3, COL8A1, COLEC11, COLEC12, COMP, CORO1A, COTL1, COX4I2, COX6A2, COX7A1, COXFA4L2, COXFA4L3, CP, CPA3, CPE, CPM, CPNE5, CPVL, CPXM2, CR1, CRABP1, CRABP2, CREB5, CRELD2, CREM, CRIM1, CRIP1, CRIP2, CRISPLD1, CRISPLD2, CRLF1, CRTAC1, CRTAM, CRYAB, CRYBG1, CRYM, CSF1, CSF1R, CSF2, CSF2RA, CSF3, CSF3R, CSRP1, CSRP2, CST6, CST7, CSTA, CTHRC1, CTLA4, CTSB, CTSC, CTSD, CTSG, CTSH, CTSK, CTSL, CTSS, CTSW, CTSZ, CX3CR1, CXADR, CXCL1, CXCL10, CXCL11, CXCL12, CXCL14, CXCL16, CXCL2, CXCL3, CXCL5, CXCL6, CXCL8, CXCL9, CXCR3, CXCR4, CXCR6, CYB5D1, CYBA, CYBB, CYBRD1, CYCS, CYGB, CYP1B1, CYP4B1, CYRIA, CYRIB, CYTH4, CYTIP, CYTL1, CYYR1, DAB2, DACH1, DAPL1, DAPP1, DBN1, DCLK1, DCN, DCSTAMP, DDIT4, DDR2, DDX3Y, DEPP1, DERL3, DES, DHRS9, DIO2, DIPK2B, DKK1, DKK2, DKK3, DLC1, DLGAP2, DLGAP5, DLL1, DLL4, DNAAF1, DNAH17, DNAJA4, DNAJB1, DNAJB4, DNAJC27, DNASE1L3, DOC2B, DOCK9, DOK2, DPT, DPYSL3, DRAM1, DSC3, DSE, DSP, DSTN, DUSP1, DUSP10, DUSP2, DUSP4, DUSP5, DUSP6, E2F7, EBF1, EBF2, EBI3, ECM1, ECM2, ECRG4, ECSCR, EDEM1, EDIL3, EDN1, EDNRB, EFEMP1, EFHD1, EFNA1, EFNB2, EGFL7, EGLN3, EGR1, EGR2, EGR3, EGR4, EHD1, EIF2AK3, EIF4A3, EIF4E, ELK3, ELL2, ELN, EMCN, EMILIN1, EMILIN2, EMP1, EN2, ENAH, ENG, ENPEP, ENPP1, ENPP2, ENTPD3, ENTREP1, EOMES, EPAS1, EPB41L3, EPHA3, EPHB4, EPSTI1, EREG, ERN1, ERO1B, ERRFI1, ESAM, ESCO2, ESM1, ETS1, ETS2, ETV3, EVI2B, EZR, F10, F13A1, F2R, F2RL3, F3, F5, F8, FABP3, FABP4, FABP5, FAM107A, FAM110D, FAM111B, FAM180A, FAM180B, FAM241A, FAP, FASLG, FBLIM1, FBLN1, FBLN2, FBLN5, FBN1, FBP1, FBXL22, FBXO32, FCER1A, FCER1G, FCGBP, FCGR1A, FCGR2A, FCGR2B, FCGR3A, FCGR3B, FCN1, FCRL5, FCRLA, FCRLB, FERMT2, FERMT3, FFAR2, FFAR3, FGD4, FGF18, FGF7, FGF9, FGFBP2, FGL2, FHL1, FHL2, FHL5, FIBIN, FILIP1, FILIP1L, FJX1, FKBP11, FKBP2, FKBP5, FLNA, FLRT2, FLT1, FMN1, FMO2, FMO3, FMOD, FN1, FNDC1, FNIP2, FOLR2, FOS, FOSB, FOSL1, FOXC1, FOXD1, FOXD3, FOXK2, FOXM1, FPR1, FPR2, FPR3, FRZB, FSCN1, FST, FSTL1, FSTL3, FTH1, FTL, FXYD1, FXYD6, FYB1, FYN, G0S2, GABRB2, GABRD, GADD45A, GADD45B, GADD45G, GALNT15, GAP43, GAS1, GAS2L3, GAS6, GAS7, GATA2, GATM, GBP1, GBP4, GBP5, GCH1, GCNA, GCSAML, GDF10, GDF15, GEM, GFPT2, GFRA1, GGT5, GIMAP4, GIMAP6, GIMAP7, GJA1, GJA4, GJA5, GJB2, GK, GLA, GLRX, GNA13, GNG11, GNG4, GNLY, GPAT3, GPC3, GPC6, GPHA2, GPIHBP1, GPM6A, GPM6B, GPNMB, GPR132, GPR155, GPR157, GPR171, GPR183, GPR34, GPR42, GPR65, GPR84, GPR85, GPRC5A, GPRIN3, GPX3, GRIA2, GRN, GSN, GTSE1, GUCY1A1, GUCY1A2, GZMA, GZMB, GZMH, GZMK, GZMM, H1-10, H1-2, H1-3, H1-5, H2AC6, H2BC11, H3C2, H4C3, HAMP, HAND2, HAPLN1, HAPLN2, HAS1, HAS2, HAVCR2, HBA1, HBA2, HBB, HBEGF, HCAR2, HCAR3, HCST, HDC, HEG1, HEMGN, HERPUD1, HES1, HES4, HES5, HEY1, HHEX, HHIP, HIC1, HIF1A, HIGD1B, HILPDA, HLA-DMA, HLA-DMB, HLA-DOA, HLA-DOB, HLA-DPA1, HLA-DPB1, HLA-DQA1, HLA-DQA2, HLA-DQB1, HLA-DQB2, HLA-DRA, HLA-DRB1, HLA-DRB5, HMCN1, HMGB2, HMGB3, HMGCS1, HMMR, HMOX1, HOMER1, HOPX, HOXA5, HPGD, HPGDS, HPR, HRK, HS3ST1, HS3ST2, HSD11B1, HSP90AA1, HSPA1A, HSPA1B, HSPA5, HSPA6, HSPB1, HSPB6, HSPB7, HSPB8, HSPD1, HSPG2, HSPH1, HTR2B, HTRA1, HTRA3, HYAL2, ICAM1, ICAM2, ICAM4, ICOS, ID1, ID2, ID3, ID4, IDO1, IER2, IER3, IER5, IER5L, IFI27, IFI30, IFI44L, IFI6, IFIH1, IFIT1, IFIT2, IFIT3, IFITM1, IFNB1, IFNG, IFNGR2, IGF1, IGF2, IGFBP2, IGFBP3, IGFBP4, IGFBP5, IGFBP6, IGFBP7, IGFL2, IGLL5, IGSF10, IGSF21, IGSF6, IKZF3, IL10, IL10RA, IL13RA2, IL17RB, IL18, IL1A, IL1B, IL1R1, IL1R2, IL1RAP, IL1RN, IL2, IL20, IL23A, IL24, IL2RA, IL2RB, IL2RG, IL32, IL33, IL33R, IL3RA, IL4, IL4I1, IL5RA, IL6, IL6R, IL7R, INHBA, INHBB, INMT, INSIG1, INTS6, IQGAP2, IRAG1, IRAK2, IRAK3, IRF1, IRF4, IRF8, ISG15, ISG20, ISLR, ITGA10, ITGA11, ITGA5, ITGA6, ITGA8, ITGAD, ITGAX, ITGB2, ITGB4, ITGB8, ITGBL1, ITIH5, ITK, ITLN1, ITM2A, ITM2C, JAG1, JAM2, JAML, JARID2, JCHAIN, JMY, JSRP1, KANK2, KANK3, KBTBD11, KBTBD8, KCNE4, KCNJ2, KCNK17, KCNN3, KCNQ3, KCTD12, KDM6B, KDR, KHDRBS3, KIF14, KIR2DL4, KIT, KLB, KLF10, KLF2, KLF4, KLF6, KLHL23, KLRB1, KLRC1, KLRC2, KLRD1, KLRF1, KMO, KNL1, KRT16, KRT17, KRT18, KRT19, KRT7, KRT81, KRT86, KYNU, L1CAM, LAIR1, LAIR2, LAMA2, LAMA4, LAMB1, LAMB3, LAMP3, LAMP5, LAPTM5, LCN6, LCP1, LCP2, LDB2, LDLR, LDLRAD4, LEFTY2, LEPR, LGALS2, LGALSL, LGI4, LGMN, LHFPL2, LHFPL6, LHX6, LIF, LIFR, LILRA4, LILRA5, LILRB2, LILRB4, LILRB5, LIMA1, LIMCH1, LIPA, LMCD1, LMNB1, LMO2, LMOD1, LOX, LOXL1, LOXL2, LPAR6, LPL, LPP, LPXN, LRATD1, LRG1, LRRC10B, LRRC17, LRRC25, LRRC32, LRRN4CL, LRTM3, LSAMP, LSMEM1, LSP1, LST1, LTA, LTB, LTBP1, LTBP2, LTBP4, LTC4S, LUM, LY6K, LY9, LY96, LYN, LYPD3, LYVE1, LYZ, MACC1, MAF, MAFA, MAFB, MAFF, MALL, MAMDC2, MAN1A1, MANF, MAP1A, MAP1B, MAP2K3, MAP3K20, MAP3K8, MAP3K9, MAP4K4, MAPK6, MARCKS, MARCKSL1, MARCO, MAST4, MATK, MATN2, MCAM, MCEMP1, MCF2L, MCM10, MCTP1, MCTP2, MDK, MDM2, MED18, MED24, MEDAG, MEIS2, MEOX1, MEOX2, MERTK, MFAP4, MFAP5, MFGE8, MFSD1, MFSD2A, MGP, MGST1, MIA, MID1IP1, MIDN, MIMS1, MIS18BP1, MKI67, MLPH, MME, MMP10, MMP11, MMP12, MMP14, MMP19, MMP2, MMP23B, MMP7, MMP9, MMRN1, MMRN2, MNDA, MOCOS, MPEG1, MPZ, MPZL2, MRAP2, MRC1, MRTFB, MS4A1, MS4A2, MS4A4A, MS4A6A, MS4A7, MSR1, MSRB3, MSX1, MT1A, MT1E, MT1F, MT1G, MT1M, MT1X, MT2A, MTSS1, MTUS1, MX1, MX2, MXD1, MXRA5, MXRA8, MYBL1, MYBL2, MYBPH, MYC, MYCN, MYCT1, MYDGF, MYH10, MYH11, MYL2, MYL4, MYL9, MYLK, MYO1D, MYO1G, MYO5C, MYOC, MYOCD, MYOM2, MYOZ2, MYRIP, MZB1, N4BP2, NABP1, NAF1, NAMPT, NCAPG, NCF1, NCF2, NCF4, NCKAP5, NCOA7, NCOR2, NEBL, NEFM, NEGR1, NES, NEU4, NEURL1B, NEURL3, NEUROG3, NEXN, NFIA, NFIB, NFIL3, NFIX, NFKB1, NFKBIA, NFKBID, NFKBIE, NFKBIZ, NHERF2, NINJ1, NKG7, NLGN4X, NLRP3, NMB, NNMT, NOSTRIN, NOTCH3, NOTCH4, NPAS4, NPDC1, NPNT, NPPC, NPR3, NPY1R, NQO1, NR2F1, NR2F2, NR4A2, NR4A3, NRARP, NRG1, NRGN, NRIP1, NRIP3, NRN1, NRP1, NRP2, NRXN1, NTM, NTN4, NTRK2, NTRK3, NTS, NUAK1, NUCB2, NUDT4, NUF2, NUPR1, NUSAP1, OASL, OGFRL1, OGN, OLFM1, OLFML2A, OLR1, OMD, OPA3, OPN3, OSM, OSR1, OSR2, OTOA, OTUD1, OXCT2, P2RY13, P2RY14, PADI2, PAG1, PAIP2B, PALLD, PALMD, PAMR1, PAPOLG, PAPPA, PAPPA2, PAPSS2, PARP14, PBX4, PCDH10, PCDH17, PCDH19, PCDH7, PCDH9, PCK1, PCLAF, PCLO, PCOLCE, PCOLCE2, PCP4, PCSK1N, PDCD1, PDE10A, PDE4B, PDE5A, PDE7A, PDGFA, PDGFB, PDGFD, PDGFRA, PDGFRB, PDGFRL, PDK4, PDLIM1, PDLIM3, PDLIM7, PECAM1, PEG10, PELI1, PENK, PFKFB3, PFN2, PGAM2, PGAP1, PGF, PHACTR1, PHGDH, PHLDA1, PHLDA2, PI15, PI16, PIF1, PIK3AP1, PIK3R1, PIK3R3, PILRA, PIM1, PIM2, PIM3, PKD2, PKHD1L1, PKIB, PKMYT1, PKP2, PLA2G2A, PLA2G2D, PLA2G7, PLAC8, PLAC9, PLAT, PLAU, PLAUR, PLCXD3, PLD4, PLEK, PLEKHG1, PLIN2, PLK1, PLK2, PLN, PLP1, PLPP1, PLPP3, PLPP5, PLPPR4, PLS3, PLSCR4, PLTP, PLVAP, PMAIP1, PMP22, PNOC, PNP, PODN, PODXL, POLR1F, POSTN, POU2AF1, POU2F2, POU3F1, PPIC, PPIF, PPP1R12B, PPP1R14A, PPP1R15A, PPP1R2C, PPP1R3C, PRDM1, PRDM8, PRDX4, PRELP, PRF1, PRKG1, PRMT9, PROCR, PROK2, PROX1, PRPH, PRRX1, PRSS23, PRSS57, PRUNE2, PSAT1, PTCH2, PTCRA, PTGDS, PTGER4, PTGES, PTGIS, PTGS2, PTHLH, PTN, PTP4A3, PTPN1, PTPRB, PTPRC, PTPRE, PTTG1, PTX3, PWWP3B, QPCT, RAB20, RAB30, RAB3C, RAB7B, RAC2, RALA, RAMP1, RAMP2, RAMP3, RANBP2, RARRES1, RARRES2, RASD1, RASGEF1B, RASGRF1, RASGRP1, RASGRP3, RASIP1, RASSF4, RBBP6, RBBP8, RBM47, RBMS3, RBP4, RBP7, RBPMS, RBPMS2, RCAN1, RCAN2, RCN3, RDH10, REL, RERGL, RETN, RGCC, RGS1, RGS13, RGS16, RGS2, RGS3, RGS4, RGS5, RHBDF2, RHEX, RHOB, RHOF, RHOH, RHOU, RILPL2, RIPK2, RNASE1, RNASE2, RNASE6, RND1, RND3, RNF125, RNF144B, RNF19B, RORA, RORB, RPGR, RPRML, RPS4Y1, RRAD, RRAS, RRM2, RSAD2, RSPH1, RSPO2, RSPO3, RTKN2, RUNX1, RUNX3, S100A1, S100A12, S100A13, S100A16, S100A8, S100A9, S100B, S100P, S1PR1, SAA1, SACK1D, SAMSN1, SAP30, SAT1, SAV1, SBSPON, SCARA3, SCARA5, SCG2, SCGB3A2, SCIN, SCN7A, SCN9A, SCNN1B, SCRG1, SCX, SDC1, SDC2, SDF2L1, SDS, SEC11C, SELE, SELENOM, SELENOP, SELL, SELP, SEMA3A, SEMA3C, SEMA3G, SEMA4A, SEMA6A, SEMA6B, SERPINA1, SERPINA5, SERPINB1, SERPINB2, SERPINB9, SERPINE1, SERPINE2, SERPINF1, SERPING1, SERPINH1, SERPINI1, SERTAD1, SFRP1, SFRP2, SFRP4, SGCA, SGCG, SGK1, SGMS2, SH2B3, SH2D1A, SH2D1B, SH2D2A, SH3BGRL2, SHANK3, SHC3, SHISA2, SHISA3, SHISA9, SHOX2, SHROOM4, SIGLEC1, SIGLEC8, SIX1, SLA, SLA2, SLAMF1, SLAMF7, SLC11A1, SLC11A2, SLC14A1, SLC16A10, SLC16A6, SLC18A2, SLC1A3, SLC1A7, SLC20A1, SLC22A3, SLC25A19, SLC25A37, SLC25A4, SLC25A44, SLC26A4, SLC26A7, SLC2A3, SLC2A5, SLC38A11, SLC39A8, SLC40A1, SLC43A2, SLC5A3, SLC6A8, SLC7A11, SLC7A2, SLC7A5, SLCO2A1, SLCO2B1, SLCO4A1, SLIT2, SLIT3, SLPI, SMAP2, SMOC1, SMOC2, SMPDL3B, SMTN, SNAI1, SNAI2, SNAPC1, SNCG, SNTB2, SNX10, SOCS1, SOCS2, SOCS3, SOD2, SOD3, SORBS1, SORBS2, SORCS1, SOST, SOSTDC1, SOX17, SOX18, SOX4, SOX7, SOX9, SPAG4, SPARC, SPARCL1, SPC25, SPHK1, SPI1, SPIB, SPINK1, SPINK2, SPINT2, SPOCD1, SPOCK1, SPOCK2, SPON2, SPP1, SPRY1, SPTBN1, SPTSSB, SRGAP1, SRGN, SRPK3, SRPX, SSPN, SSR4, SSTR2, SSUH2, ST6GAL2, STAB1, STAP1, STAT4, STC1, STC2, STEAP4, STMN1, STX11, STX4, STXBP6, SUCNR1, SUGCT, SULF1, SUSD5, SVEP1, SVIL, SYAP1, SYNPO, SYNPO2, SYTL3, TAC1, TACR1, TACSTD2, TAF9, TAGAP, TAGLN, TAMALIN, TASL, TBCEL, TBX2, TCAP, TCEAL2, TCF15, TCF21, TCHH, TCIM, TEK, TENM2, TENT5A, TENT5C, TET2, TFCP2L1, TFF3, TFPI, TFPI2, TFRC, TGFB1I1, TGFB2, TGFBI, TGFBR3, TGIF1, TGM2, THAP2, THBD, THBS1, THBS2, THBS4, THEMIS2, THSD4, THSD7A, THY1, TIE1, TIFA, TIGIT, TIMP1, TIMP3, TIMP4, TINAGL1, TIPARP, TIPE3, TK1, TLL1, TLR2, TM4SF1, TM4SF18, TM4SF19, TMEM100, TMEM107, TMEM156, TMEM158, TMEM176A, TMEM176B, TMEM233, TMEM47, TMEM70, TMEM88, TMIGD3, TNC, TNF, TNFAIP2, TNFAIP3, TNFAIP6, TNFAIP8, TNFRSF11B, TNFRSF12A, TNFRSF13B, TNFRSF13C, TNFRSF17, TNFRSF18, TNFRSF1B, TNFRSF4, TNFRSF9, TNFSF10, TNFSF13B, TNFSF14, TNFSF15, TNFSF18, TNFSF9, TNIP3, TNNT1, TNNT3, TNS1, TNXB, TOP2A, TOR3A, TP53INP1, TPH1, TPM1, TPM2, TPPP3, TPRA1, TPSAB1, TPSD1, TPTE2, TPX2, TRAF1, TRAT1, TREM1, TREM2, TRH, TRIB1, TRIM25, TRIM58, TRIM63, TSC22D1, TSC22D3, TSHZ2, TSPAN13, TSPAN7, TSPAN8, TTLL7, TTN, TTYH1, TTYH3, TUBA1A, TUBA4A, TUBB2B, TXK, TXN, TXNIP, TXNRD1, TYMP, TYMS, TYROBP, UACA, UAP1, UBD, UBE2C, UCHL1, UCP2, UGCG, UGDH, ULBP1, UPP1, USP2, USP36, USP53, VAMP8, VASN, VCAM1, VCAN, VCL, VDR, VEGFA, VEGFC, VEGFD, VIM, VIT, VMO1, VMP1, VPREB3, VPS37B, VSIG4, VWA1, VWA5A, VWF, WARS1, WFDC1, WHRN, WNT11, WTIP, WWTR1, XBP1, XCL1, XCL2, XKR4, ZBED2, ZBTB32, ZC3H12A, ZC3HAV1, ZCCHC12, ZDBF2, ZFAND2A, ZFAND5, ZFP36, ZFP36L2, ZNF117, ZNF141, ZNF165, ZNF215, ZNF267, ZNF331, ZNF385D, ZNF571, ZNF80, ZNF831

Column: Data_Sheet_3.XLSX-Sheet1-gene
Caption: into 25 cell populations. Marker genes of each cell cluster could be seen in **Supplementary Data Sheet 3**  Click here for additional data file
Genes (69): ABCA1, ABCC9, ABLIM1, ACKR3, ACTA2, ACTC1, ACTN1, ADAM28, ADAMTS1, ADAMTS4, AIF1, AKAP12, ALDH1A1, BCL2A1, CCL3, CD14, CD163, CD34, CD37, CD38, CD3D, CD3G, CD4, CD44, CD68, CD74, CD83, CD8A, CDH11, CDH5, CNN1, COL1A1, COL1A2, CPM, CXCR4, EBF2, ECM1, ECSCR, ENG, EZR, FABP5, FCGR3A, FLT1, FPR1, ICAM1, ID2, IL3RA, IL7R, ITGA5, ITGA6, ITGAX, KIT, KLF6, KLRB1, KLRD1, LYZ, MCAM, MYC, NES, NRP1, PDGFRA, PECAM1, PTPRC, TFRC, THY1, TM4SF1, TNFRSF18, TSPAN7, VWF

Column: Data_Sheet_5.XLSX-Sheet1-ligand
Caption: pleiotrophin (PTN), visfatin, CC chemokine ligand (CCL), annexin, and secreted phosphoprotein 1 (SPP1) (see **Supplementary Data Sheet 5**)  Click here for additional data file
Genes (37): ANGPT2, ANXA1, AREG, BTC, C3, CCL3, CCL3L1, CCL5, CD40LG, CSF1, CXCL12, CXCL16, FGF2, FGF7, GAS6, GRN, GZMA, HBEGF, IFNG, IGF1, IL16, IL34, LGALS9, MIF, NAMPT, PDGFA, PDGFB, PDGFC, PDGFD, PROS1, PTN, RARRES2, SPP1, TGFB1, TNF, TNFSF12, TNFSF13B

Column: Data_Sheet_5.XLSX-Sheet1-receptor
Caption: pleiotrophin (PTN), visfatin, CC chemokine ligand (CCL), annexin, and secreted phosphoprotein 1 (SPP1) (see **Supplementary Data Sheet 5**)  Click here for additional data file
Genes (30): ACKR3, AXL, C3AR1, CCR1, CD4, CD44, CMKLR1, CSF1R, CXCR4, CXCR6, EGFR, F2R, FGFR1, FPR1, HAVCR2, IGF1R, INSR, MERTK, NUCLEOLIN, PDGFRA, PDGFRB, PTPRC, SDC2, SDC3, SDC4, SORT1, TNFRSF12A, TNFRSF13C, TNFRSF1A, TNFRSF1B
